Source: Rummagene, which extracts columns of genes from supplementary tables. Genes are given as human symbols even where the study used another organism, and not in the table's order.

Genes (9): AQP6 AQP2 AQP12A AQP9 AQP4 AQP1 AQP5 AQP10 AQP7
Column: fimmu-15-1495206.nxml-Table_1-Subfamily

Genes (15): AQP12B MIP AQP8 AQP1 AQP6 AQP11 AQP7 AQP3 AQP10 AQP4 AQP5 AQP12A AQP7B AQP2 AQP9
Column: fimmu-15-1495206.nxml-Table_2-AQP

Paper: PMC11560437
